Paper: PMC11567894
Source: Rummagene, which extracts columns of genes from supplementary tables. Genes are given as human symbols even where the study used another organism, and not in the table's order.

Column: 41556_2024_1522_MOESM6_ESM.xlsx-Supplementary_Table_1-Unnamed_3
Genes (2389): AAAS AACS AAGAB AAMP AAR2 AARS1 AARS2 AARSD1 AASDHPPT AATF ABCE1 ABCF1 ABCF2 ABCF3 ABHD11 ABHD14B ABL2 ABT1 ACAD9 ACADVL ACAT1 ACBD3 ACBD6 ACD ACIN1 ACLY ACO1 ACO2 ACOT9 ACSF2 ACSF3 ACSL3 ACSL4 ACTBL2 ACTL6A ACTMAP ACTN1 ACTN4 ACTR1A ACTR1B ACTR2 ACTR5 ACTR8 ADAR ADARB1 ADI1 ADNP ADPRS ADSL ADSS2 AEN AFG2A AFG2B AGAP3 AGO1 AGO2 AGO3 AHCTF1 AHCY AHSA1 AIMP1 AIMP2 AIP AK6 AKAP17A AKAP8 AKAP8L AKR1A1 AKT1 AKT2 ALAS1 ALDH16A1 ALDH18A1 ALDH1B1 ALDH1L1 ALDH1L2 ALDH2 ALDH7A1 ALDOA ALDOB ALKBH1 ALKBH2 ALKBH5 ALYREF AMBRA1 AMD1 AMOT AMOTL1 AMOTL2 ANAPC2 ANAPC5 ANAPC7 ANGEL2 ANKFY1 ANKHD1 ANKLE2 ANKZF1 ANLN ANP32E ANXA1 ANXA11 ANXA4 ANXA5 ANXA6 ANXA7 AP1B1 AP1G1 AP1G2 AP1M1 AP2A1 AP2A2 AP2B1 AP3B1 AP3D1 AP3M1 AP4B1 AP5B1 AP5Z1 APBB1 APEX1 APEX2 APOBEC3B APPL1 APTX AQR ARAF ARCN1 ARFGAP2 ARFIP2 ARHGAP17 ARHGAP19 ARHGDIA ARHGEF1 ARHGEF18 ARHGEF2 ARHGEF7 ARID3A ARID3B ARIH2 ARMC1 ARMC5 ARMC6 ARMC9 ARNT ARRB2 ASB6 ASCC1 ASCC2 ASL ASNS ASPSCR1 ASS1 ATAD2 ATAD2B ATAD5 ATF6 ATG4B ATIC ATP5F1A ATP5F1B ATP5F1C ATP5PO ATP6V1A ATP6V1C1 ATP6V1E1 ATP6V1H ATPAF1 ATXN10 ATXN2 ATXN2L AURKA AURKB BAG5 BAG6 BAZ1A BAZ1B BAZ2A BBX BCAR1 BCAS2 BCCIP BCKDHA BCKDK BCL10 BCLAF1 BCS1L BDH1 BEND3 BHMT BLM BLVRB BMS1 BOP1 BRAP BRAT1 BRCC3 BRD1 BRD2 BRD3 BRD4 BRD7 BRF2 BRIX1 BRPF1 BTAF1 BTRC BUB1B BUB3 BUD13 BUD23 BYSL BZW1 BZW2 C1QBP C1orf35 C8orf33 CA2 CA8 CACTIN CACUL1 CACYBP CAD CAMSAP3 CAND1 CAND2 CANX CASP2 CASP6 CASP8 CAT CBS CBX2 CBX3 CBX4 CBX5 CBX8 CC2D1A CCAR1 CCAR2 CCDC137 CCDC138 CCDC22 CCDC71 CCDC71L CCDC77 CCDC8 CCDC85C CCDC86 CCDC97 CCHCR1 CCNA2 CCNB1 CCNB2 CCNF CCNH CCNL1 CCNL2 CCNT1 CCT2 CCT3 CCT4 CCT5 CCT6A CCT7 CCT8 CD2BP2 CDC123 CDC20 CDC23 CDC25C CDC27 CDC40 CDC42EP1 CDC45 CDC5L CDC6 CDC7 CDC73 CDCA5 CDCA7L CDCA8 CDK1 CDK16 CDK17 CDK2 CDK4 CDK5 CDK5RAP1 CDK5RAP3 CDK6 CDK7 CDK9 CDKN2A CDKN2AIP CEBPZ CELF1 CENPB CENPC CENPK CENPN CENPP CENPT CENPU CENPV CEP128 CEP131 CEP290 CEP55 CEP85 CEP95 CERT1 CFAP298 CFAP36 CFL1 CHAF1A CHD1 CHD1L CHD2 CHD4 CHEK1 CHERP CHLSN CHMP7 CHORDC1 CHTF18 CHTOP CHUK CIAPIN1 CIP2A CKAP2 CKAP4 CKB CLASP1 CLIC1 CLINT1 CLK1 CLK2 CLK3 CLK4 CLNS1A CLP1 CLPX CLTC CLUH CMAS CMPK1 CMSS1 CMTR1 CNN2 CNN3 CNOT1 CNOT10 CNOT11 CNOT3 CNOT6 CNOT9 CNTROB COASY COG1 COG2 COG4 COG5 COG6 COG7 COG8 COIL COPA COPB1 COPB2 COPE COPG1 COPG2 COPS4 COPS6 COPZ1 COQ8A COQ8B CORO1B CORO1C CORO7 CPNE1 CPNE3 CPOX CPS1 CPSF1 CPSF2 CPSF3 CPSF6 CPSF7 CPT2 CPVL CRK CRKL CRNKL1 CRTC2 CRTC3 CS CSDE1 CSE1L CSK CSNK1A1 CSNK1D CSNK1E CSNK2A2 CSPP1 CSRNP1 CSTA CSTF1 CSTF2 CSTF2T CSTF3 CTDSPL2 CTNNAL1 CTNNB1 CTNNBL1 CTNND1 CTPS1 CTR9 CTU1 CTU2 CUL1 CUL4A CUL4B CWC22 CWC27 CWF19L1 CWF19L2 CXXC1 CYFIP1 CYLD DAP3 DAPK3 DARS1 DARS2 DAXX DBN1 DBNL DBR1 DCAF1 DCAF13 DCAF5 DCAF7 DCAF8 DCP1A DCP1B DCPH1 DCTN1 DCTN2 DCTN4 DCUN1D5 DDB1 DDI2 DDOST DDX1 DDX10 DDX17 DDX18 DDX20 DDX21 DDX23 DDX24 DDX27 DDX28 DDX31 DDX39A DDX39B DDX41 DDX42 DDX46 DDX47 DDX49 DDX5 DDX50 DDX51 DDX52 DDX54 DDX55 DDX56 DDX6 DEDD2 DEK DEPDC1 DGCR8 DHFR DHX15 DHX16 DHX30 DHX33 DHX34 DHX36 DHX37 DHX38 DHX40 DHX57 DHX8 DHX9 DIMT1 DIS3 DKC1 DLD DLGAP5 DLST DMAP1 DMD DMGDH DNA2 DNAAF5 DNAJA1 DNAJA2 DNAJA3 DNAJB6 DNAJC11 DNAJC2 DNAJC7 DNAJC8 DNAJC9 DNM2 DNMT1 DNMT3A DNMT3B DNPH1 DNTTIP1 DNTTIP2 DOHH DPF2 DPH1 DPH2 DPP3 DPYSL2 DPYSL4 DPYSL5 DRG1 DRG2 DSC1 DSG1 DSG2 DSP DTYMK DUS1L DUS3L DUSP1 DUSP11 DUSP9 DVL1 DVL2 DXO DYNC1H1 DYNC1LI1 E2F6 EARS2 EBF3 EBNA1BP2 ECPAS ECSIT ECT2 EDC3 EDC4 EED EEF1A2 EEF1D EEF1G EEF2 EEFSEC EFTUD2 EHD1 EHD4 EHMT2 EIF2A EIF2AK2 EIF2B2 EIF2B3 EIF2B4 EIF2D EIF2S1 EIF3A EIF3B EIF3D EIF3E EIF3F EIF3G EIF3H EIF3I EIF3K EIF3L EIF3M EIF4A1 EIF4A2 EIF4A3 EIF4E2 EIF4ENIF1 EIF4G1 EIF4G2 EIF4H EIF5 EIF5A EIF6 ELAC2 ELAVL1 ELL ELMO2 ELOA ELP1 ELP2 ELP3 EMD EME1 EMG1 ENO1 ENOPH1 EPB41 EPRS1 EPS15L1 EPS8 ERAL1 ERC1 ERCC1 ERCC2 ERCC3 ERCC4 ERCC6L ERF ERICH1 ESF1 ESRRA ESS2 ESYT1 ETFA ETFB ETFDH EXOC1 EXOC2 EXOC4 EXOC5 EXOC6 EXOC7 EXOC8 EXOSC10 EXOSC2 EXOSC3 EXOSC6 EXOSC7 EXOSC9 EYA3 EZH2 F8A1 FAF1 FAF2 FAM120A FAM120B FAM199X FAM50A FAM50B FANCA FANCD2 FANCE FANCG FANCI FARS2 FARSA FARSB FASN FASTKD1 FASTKD2 FASTKD3 FASTKD4 FASTKD5 FBL FBLL1 FBRS FBRSL1 FBXL12 FBXL19 FBXL3 FBXO28 FBXO3 FBXO7 FBXW11 FDFT1 FDPS FEM1A FEM1B FEN1 FH FHOD1 FIBP FIGNL1 FIP1L1 FIRRM FKBP4 FKBP5 FKBP8 FLAD1 FLII FLOT2 FLYWCH1 FMR1 FOXC1 FOXF2 FOXK1 FOXK2 FOXRED2 FPGS FRA10AC1 FRMD6 FRMD8 FSAF1 FSCN1 FTSJ3 FUBP1 FUBP3 FUS FXR1 FXR2 G3BP1 G3BP2 G6PD GABPA GAK GALK1 GALM GANAB GAPDH GAR1 GART GATAD2A GATAD2B GATB GBE1 GCC1 GCFC2 GCLM GCN1 GDAP2 GDI1 GDI2 GDPGP1 GEMIN4 GEMIN5 GET3 GET4 GFM1 GFM2 GFPT1 GFPT2 GGA2 GGA3 GIGYF2 GINS4 GIPC1 GIT1 GLDC GLE1 GLRX3 GLS GLUD1 GLYR1 GMPPA GMPS GNA11 GNAI2 GNAI3 GNAS GNB1L GNL1 GNL2 GNL3 GNL3L GNMT GOLPH3L GOPC GOT1 GOT2 GPATCH2 GPATCH3 GPATCH4 GPC4 GPC6 GPCPD1 GPI GPKOW GPN1 GPS1 GPSM1 GRB10 GRIPAP1 GRK2 GRK6 GRSF1 GRWD1 GSK3A GSTK1 GSTM3 GSTO1 GTF2B GTF2E1 GTF2E2 GTF2F1 GTF2H1 GTF2H4 GTF2I GTF3C1 GTF3C2 GTF3C3 GTF3C4 GTF3C5 GTPBP10 GTPBP3 GTPBP4 GTPBP6 GTPBP8 GTSE1 GUCY1B1 GUF1 GUK1 H1-10 H1-2 H1-3 H1-4 H2AC21 H2BC26 H3-7 H4C1 HADHA HADHB HAL HARS1 HASPIN HAT1 HAUS1 HAUS4 HAUS5 HAUS6 HAUS7 HAUS8 HAX1 HBA1 HBS1L HCFC1 HDAC1 HDAC2 HDHD5 HDLBP HEATR1 HEATR3 HECA HECTD3 HELLS HERC5 HEY1 HGH1 HIBCH HIRA HJURP HK1 HLA-B HLA-C HLTF HMCES HMG20A HMG20B HMGCS1 HMGCS2 HMOX1 HNRNPA0 HNRNPA2B1 HNRNPA3 HNRNPAB HNRNPC HNRNPD HNRNPDL HNRNPF HNRNPH1 HNRNPH2 HNRNPH3 HNRNPK HNRNPL HNRNPLL HNRNPM HNRNPR HNRNPU HNRNPUL1 HNRNPUL2 HOMEZ HOOK1 HOXA10 HOXD13 HP1BP3 HPD HPF1 HPRT1 HPS6 HS1BP3 HSD17B4 HSP90AA1 HSP90AB1 HSP90B1 HSPA14 HSPA1L HSPA4 HSPA4L HSPA5 HSPA6 HSPA8 HSPA9 HSPB1 HSPBP1 HSPD1 HSPH1 HTATSF1 IARS1 IARS2 IDE IDH2 IDH3A IDH3B IDH3G IDI1 IFFO1 IFRD2 IFT56 IGBP1 IGF2BP1 IGF2BP2 IGF2BP3 IGHMBP2 IK IKBKG ILF2 ILF3 ILK ILKAP IMP3 IMP4 IMPACT IMPDH2 INCENP INF2 INPPL1 INTS10 INTS11 INTS13 INTS14 INTS2 INTS3 INTS4 INTS5 INTS6 INTS7 IP6K1 IPO11 IPO4 IPO5 IPO7 IPO8 IPO9 IQCB1 IQGAP1 IRAK1 IREB2 IRF2BP1 IRF2BPL IRF3 IRS4 ISG20L2 ISY1 ISYNA1 ITCH IWS1 JADE1 JMJD4 JMJD6 JUP KARS1 KAT2A KAT7 KAT8 KATNA1 KATNB1 KCTD12 KCTD3 KDM1A KDM1B KDM2A KDM3A KDM4A KDM4B KDM5B KDM5C KEAP1 KHDRBS1 KHSRP KIF11 KIF18A KIF18B KIF20A KIF22 KIF23 KIF2A KIF2C KIF4A KIF7 KIFAP3 KIFBP KIFC1 KIN KLC2 KLF16 KLHL11 KLHL15 KLHL21 KLHL22 KMT2A KMT5A KMT5C KPNA1 KPNA2 KPNA3 KPNB1 KRI1 KRR1 KTI12 LAMC1 LAP3 LARP1 LARP1B LARP4 LARP4B LARP7 LARS1 LARS2 LAS1L LBR LCMT2 LDHA LDHB LEMD2 LEMD3 LENG8 LENG9 LIG1 LIG3 LIN28B LIN9 LMNA LMNB1 LMNB2 LONP1 LONRF3 LRCH3 LRPPRC LRR1 LRRC14 LRRC40 LRRC41 LRRC47 LRRC58 LRWD1 LSG1 LSM14B LTA4H LTV1 LUC7L LUC7L2 LUC7L3 LUZP1 LYAR MACROH2A1 MACROH2A2 MAD1L1 MAD2L1 MAEA MAGEB2 MAGED1 MAGED2 MAGED4 MAGEF1 MAGOHB MAK16 MAP2K3 MAP2K7 MAP3K7 MAPK1 MAPK14 MAPK3 MAPKAPK2 MAPRE1 MAPRE2 MARK1 MARK2 MARK3 MAT2A MATR3 MAU2 MBD1 MBD3 MBD4 MCCC1 MCCC2 MCM10 MCM2 MCM3 MCM4 MCM5 MCM6 MCM7 MCMBP MCRS1 MDC1 ME2 MECP2 MED23 MED24 MED27 MED4 MEMO1 MEN1 MEPCE METAP1 METTL13 METTL15 METTL16 METTL17 METTL2A METTL2B MEX3A MEX3B MEX3D MFAP1 MGME1 MID1 MIDN MIIP MIPEP MIS18BP1 MKI67 MKRN2 MKS1 MLF2 MLLT1 MLLT3 MMACHC MMS19 MMS22L MMUT MOCS3 MORC2 MORC4 MORF4L1 MOV10 MPG MPHOSPH10 MPHOSPH8 MPI MPP1 MPP2 MPST MRE11 MRI1 MRPL1 MRPL13 MRPL15 MRPL19 MRPL2 MRPL21 MRPL23 MRPL24 MRPL28 MRPL3 MRPL37 MRPL38 MRPL39 MRPL4 MRPL44 MRPL45 MRPL47 MRPL9 MRPS18B MRPS2 MRPS22 MRPS23 MRPS25 MRPS27 MRPS28 MRPS30 MRPS31 MRPS34 MRPS35 MRPS5 MRPS7 MRPS9 MRTO4 MSH2 MSH3 MSH6 MSI1 MTA1 MTA2 MTA3 MTF2 MTG1 MTHFD1 MTHFD1L MTHFD2 MTIF2 MTMR1 MTMR14 MTO1 MTR MTREX MUTYH MVB12A MYBBP1A MYC MYEF2 MYG1 MYH10 MYH9 MYO1B MYO1C MYO1D NAA15 NAB2 NACA NAE1 NAGK NAMPT NAP1L1 NAP1L4 NARS1 NASP NAT10 NBN NCAPD2 NCAPD3 NCAPG NCAPG2 NCAPH NCAPH2 NCBP1 NCBP3 NCDN NCK1 NCK2 NCKAP1 NCKIPSD NCLN NCOA4 NCOA5 NDUFA10 NDUFA9 NDUFAF7 NDUFS1 NDUFS2 NDUFS3 NDUFS8 NDUFV1 NEFL NEK2 NELFA NELFB NELFCD NELFE NET1 NF2 NFATC2IP NFE2L1 NFKB1 NFKB2 NFKBIL1 NGDN NIFK NIP7 NKAP NKRF NLE1 NMD3 NME7 NMNAT1 NMT1 NOA1 NOB1 NOC2L NOC3L NOC4L NOL10 NOL11 NOL12 NOL6 NOL7 NOL8 NOL9 NOLC1 NOM1 NONO NOP14 NOP16 NOP2 NOP53 NOP56 NOP58 NOP9 NOSIP NOTCH2 NPEPPS NPLOC4 NPM1 NPM3 NR2C1 NR2F2 NRDC NRDE2 NSA2 NSD1 NSD2 NSD3 NSDHL NSF NSFL1C NSL1 NSMCE3 NSMCE4A NSUN2 NSUN5 NT5DC1 NT5DC2 NTPCR NUB1 NUBP2 NUCLEOLIN NUDC NUDCD1 NUDCD3 NUDT16L1 NUDT19 NUDT4 NUF2 NUMA1 NUP107 NUP133 NUP155 NUP160 NUP188 NUP205 NUP37 NUP43 NUP54 NUP62 NUP85 NUP88 NUP93 NUP98 NVL NXF1 NXN OAT OBSL1 OCRL ODF2 OFD1 OGDH OGFOD1 OGFR OGT ORC1 ORC2 ORC3 ORC4 ORC5 ORC6 ORM1 ORM2 OSBPL11 OSBPL2 OSBPL9 OTC OTUB1 OTUD5 OTUD6B OTUD7B OTULIN OXSR1 P4HB PA2G4 PABPC1 PABPC4 PABPN1 PACSIN3 PAF1 PAFAH1B2 PAFAH1B3 PAH PAICS PAK1IP1 PALLD PALS1 PAN3 PANK4 PAPOLG PARN PARP1 PARP2 PARVA PARVB PATL1 PATZ1 PAXBP1 PBDC1 PBRM1 PC PCBP1 PCBP2 PCF11 PCID2 PCK2 PCNA PDCD11 PDCD2 PDCD2L PDCD4 PDCD6IP PDCD7 PDE12 PDHA1 PDHB PDIA3 PDIA6 PDK1 PDK3 PDLIM5 PDLIM7 PDS5A PDS5B PEF1 PELO PELP1 PES1 PEX1 PEX5 PFAS PFKL PFKM PFKP PGAM5 PGK1 PGM3 PHB1 PHB2 PHC2 PHF10 PHF14 PHF2 PHF6 PHF8 PHGDH PHIP PHRF1 PIAS1 PIAS3 PIAS4 PIBF1 PICK1 PIH1D1 PIK3R4 PIN1 PIP4K2C PIR PITRM1 PKM PKMYT1 PKN1 PKN2 PKN3 PKP2 PLAA PLEKHA1 PLEKHG4 PLK1 PLK4 PLPBP PLRG1 PLS3 PMPCA PMPCB PMVK PNKP PNMA1 PNMA6A PNMA8A PNN PNO1 PNP PNPLA2 PNPT1 POC5 POGK POGZ POLA2 POLB POLD1 POLD2 POLD3 POLDIP2 POLDIP3 POLE POLE2 POLG POLR1A POLR1B POLR1C POLR1E POLR1F POLR2A POLR2B POLR2C POLR2E POLR2H POLR3A POLR3B POLR3C POLR3E POLRMT POP1 POR PPA1 PPAN PPAT PPFIA1 PPHLN1 PPIA PPID PPIE PPIH PPIL2 PPIL4 PPM1D PPM1F PPM1G PPOX PPP1CA PPP1CB PPP1CC PPP1R13L PPP1R7 PPP1R8 PPP2R1A PPP2R1B PPP2R2A PPP2R5C PPP2R5D PPP2R5E PPP4C PPP4R3A PPP4R3B PPP5C PPP6C PPP6R3 PPWD1 PRAME PRC1 PRCC PRDX1 PRDX4 PRDX6 PREP PREPL PRIM1 PRIM2 PRKAR1A PRKAR2A PRKDC PRKRA PRMT1 PRMT2IP PRMT3 PRMT5 PRMT7 PRORP PRP4K PRPF19 PRPF3 PRPF31 PRPF38A PRPF38B PRPF39 PRPF4 PRPF40A PRPF6 PRPF8 PRPS1 PRR14 PSAT1 PSIP1 PSMA1 PSMA2 PSMA3 PSMA4 PSMA5 PSMA6 PSMB1 PSMB2 PSMB3 PSMB4 PSMB5 PSMC1 PSMC2 PSMC3 PSMC4 PSMC5 PSMC6 PSMD1 PSMD11 PSMD12 PSMD13 PSMD14 PSMD2 PSMD3 PSMD6 PSMD7 PSMD8 PSME3 PSMF1 PSMG1 PSPC1 PTBP1 PTBP2 PTBP3 PTCD1 PTCD3 PTGES2 PTOV1 PTPN1 PTPN2 PTPRF PUF60 PUM1 PUM2 PUM3 PURA PUS1 PUS7 PWP1 PWP2 PWWP2A PYCR1 PYCR2 PYGB PYGL QKI QNG1 QRICH1 QTRT2 RAB3GAP1 RAB3GAP2 RABGGTB RACGAP1 RACK1 RAD18 RAD21 RAD23B RAD51C RADIL RADX RAE1 RAF1 RAI1 RALY RAN RANGAP1 RAP1GDS1 RARS1 RARS2 RAVER1 RAVER2 RBBP4 RBBP7 RBM10 RBM12 RBM12B RBM14 RBM15 RBM15B RBM19 RBM22 RBM23 RBM25 RBM26 RBM28 RBM33 RBM34 RBM39 RBM4 RBM42 RBM45 RBM4B RBM5 RBM6 RBM7 RBM8A RBMX RBMXL1 RCC1 RCC1L RCC2 RCL1 RCOR1 RECQL RELA REPS1 REXO4 RFC1 RFC2 RFC3 RFC4 RFC5 RFWD3 RIC8A RILPL1 RING1 RINT1 RIOX2 RLIM RMP64 RNASEH2A RNASEH2B RNF138 RNF187 RNF2 RNF20 RNF214 RNF31 RNF40 RNF6 RNGTT RNH1 RNPEP RNPS1 RO60 RPA1 RPA2 RPA3 RPAP1 RPAP3 RPF1 RPF2 RPL10A RPL11 RPL13 RPL13A RPL14 RPL15 RPL17 RPL18 RPL18A RPL19 RPL21 RPL24 RPL27 RPL27A RPL3 RPL36 RPL4 RPL5 RPL6 RPL7 RPL7A RPL7L1 RPL8 RPL9 RPLP2 RPN1 RPN2 RPP30 RPP38 RPRD1A RPRD1B RPRD2 RPS10 RPS11 RPS13 RPS14 RPS15A RPS16 RPS18 RPS19BP1 RPS2 RPS24 RPS25 RPS3 RPS3A RPS4X RPS6 RPS6KA1 RPS6KA3 RPS6KA4 RPS7 RPS8 RPS9 RPSA RPUSD2 RPUSD3 RRM1 RRM2 RRN3 RRP1 RRP12 RRP15 RRP1B RRP36 RRP7A RRP8 RRP9 RRS1 RSBN1 RSL1D1 RTCB RTEL1 RTF1 RTKN RTRAF RUSC1 RUVBL1 RUVBL2 RXRA RXRB S100A7 SAAL1 SACK1D SACK1H SAE1 SAFB SAFB2 SAMD1 SAMHD1 SAP130 SAP30BP SARNP SARS2 SART1 SART3 SASS6 SATB1 SATB2 SAV1 SBDS SCAF8 SCAI SCFD1 SCML2 SDAD1 SDCBP SDR39U1 SEC23A SEC23B SEC23IP SEC24A SEC24B SEC24C SEC31A SEH1L SELENOO SENP1 SENP3 SERPINA1 SESN2 SESN3 SF1 SF3A1 SF3A2 SF3A3 SF3B1 SF3B2 SF3B3 SF3B4 SF3B6 SFN SFPQ SGK3 SGTA SH3GL1 SH3GLB1 SH3GLB2 SH3PXD2B SHC1 SHCBP1 SHMT2 SHPK SHROOM1 SIN3A SIN3B SIRAL2 SIRT1 SIRT5 SIRT6 SIRT7 SIX4 SKA3 SKIC2 SKIC8 SKP2 SLC25A13 SLC25A5 SLC4A1AP SLF2 SLTM SLU7 SLX1A SLX9 SMAD1 SMAD5 SMAP2 SMARCA1 SMARCA4 SMARCA5 SMARCAD1 SMARCB1 SMARCC1 SMARCC2 SMARCD1 SMARCD2 SMARCD3 SMARCE1 SMC1A SMC2 SMC3 SMC4 SMC5 SMC6 SMCHD1 SMG5 SMG8 SMG9 SMPD4 SMTN SMU1 SMURF2 SMYD3 SNAP47 SNAPC1 SNAPC3 SND1 SNIP1 SNRNP200 SNRNP40 SNRNP48 SNRNP70 SNRPA SNRPA1 SNRPD1 SNRPD3 SNW1 SNX15 SNX17 SNX18 SNX2 SNX27 SNX3 SNX30 SNX4 SNX6 SNX9 SOX4 SPAG5 SPART SPAST SPC24 SPDL1 SPEN SPICE1 SPOUT1 SPRTN SPTBN1 SPTLC1 SPTY2D1 SQSTM1 SRBD1 SRCAP SREK1 SRFBP1 SRM SRP54 SRP68 SRP72 SRPK1 SRPK2 SRRM1 SRRM2 SRRT SRSF1 SRSF10 SRSF11 SRSF12 SRSF2 SRSF3 SRSF4 SRSF5 SRSF6 SRSF7 SRSF9 SSB SSRP1 STAG1 STAG2 STAMBP STARD10 STARD7 STAT1 STAT3 STAT5B STAT6 STAU1 STK26 STOML2 STRAP STRBP STRN4 STUB1 STX5 STXBP1 STXBP2 STXBP3 STXBP4 SUCLA2 SUCLG2 SUGP1 SUGP2 SUGT1 SUPT16H SUPT5H SUPT6H SUPT7L SUPV3L1 SURF6 SUV39H1 SUV39H2 SUZ12 SYF2 SYMPK SYNCRIP TAB1 TACC3 TACO1 TADA1 TAF15 TAF1C TAF1D TAF2 TAF5 TAF6 TAF6L TAGLN2 TALDO1 TARBP1 TARDBP TARS1 TARS2 TARS3 TBC1D13 TBC1D15 TBC1D2B TBC1D9B TBCB TBCD TBCE TBCEL TBK1 TBKBP1 TBL2 TBL3 TCAF1 TCEA1 TCERG1 TCF25 TCHP TCOF1 TCP1 TCP11L1 TDP1 TDP2 TEDC1 TEFM TELO2 TENT2 TENT4B TERF2 TERF2IP TEX10 TF TFB1M TFB2M TFCP2 TFIP11 TGS1 THAP11 THOC1 THOC2 THOC3 THOC5 THOC6 THRAP3 TIGAR TIMELESS TIMM44 TIMM50 TIPRL TJP2 TKFC TKT TLE3 TLK2 TLN1 TMA16 TMOD1 TMOD3 TMPO TNPO1 TNPO2 TNPO3 TOE1 TOLLIP TOM1 TOMM34 TONSL TOP1 TOP2A TOP2B TOP3A TOP3B TOX4 TP53 TP53BP2 TPT1 TRA2A TRA2B TRAFD1 TRAIP TRAP1 TRIB3 TRIM11 TRIM25 TRIM26 TRIM27 TRIM28 TRIM33 TRIM37 TRIM41 TRIM47 TRIM65 TRIP12 TRIP13 TRIP4 TRIP6 TRIT1 TRMT1 TRMT10C TRMT13 TRMT1L TRMT2A TRMT5 TRMT6 TRMU TRNT1 TROAP TSEN34 TSEN54 TSFM TSG101 TSLIG3A TSLIG3B TSN TSNAX TSPYL1 TSPYL2 TSR1 TST TTC27 TTC38 TTC4 TTC5 TTF1 TTF2 TTI1 TTK TTLL12 TTR TUBA1A TUBAL3 TUBB TUBB3 TUBB4A TUBB4B TUBB6 TUBGCP2 TUBGCP3 TUBGCP4 TUFM TUT1 TWF2 TWNK TXNL1 TXNRD1 TYMS U2AF1 U2AF1L4 U2AF2 U2SURP UAP1L1 UBA1 UBA2 UBA6 UBAP2L UBE2C UBE2Q1 UBE2S UBE2T UBE2Z UBE3C UBE4A UBE4B UBLCP1 UBP1 UBQLN1 UBQLN2 UBQLN4 UBR5 UBTF UBXN1 UBXN7 UCHL3 UCHL5 UCKL1 UFD1 UFL1 UHRF1 UHRF2 ULK3 UMPS UNC119B UNC45A UNG UPF1 UPF3B UQCRC1 UQCRC2 URB1 URB2 UROD USO1 USP10 USP11 USP13 USP14 USP15 USP19 USP28 USP3 USP36 USP39 USP48 USP5 USP7 UTP11 UTP14A UTP15 UTP18 UTP20 UTP25 UTP3 UTP4 UTP6 VARS1 VAT1 VBP1 VCP VCPIP1 VIM VPS11 VPS16 VPS18 VPS25 VPS26A VPS33A VPS33B VPS35 VPS35L VPS37B VPS45 VPS4A VPS51 VPS52 VPS53 VPS72 VRK1 VRK3 VTA1 VWA8 WAPL WARS1 WASHC5 WBP11 WDHD1 WDR1 WDR11 WDR12 WDR13 WDR18 WDR26 WDR3 WDR33 WDR36 WDR41 WDR43 WDR46 WDR5 WDR55 WDR59 WDR6 WDR73 WDR74 WDR75 WDR76 WDR77 WHR1 WRAP53 WRAP73 WRNIP1 WTAP XAB2 XIAP XPC XPNPEP1 XPO1 XPO5 XPO6 XPOT XRCC1 XRCC3 XRCC5 XRCC6 XRN2 YARS1 YARS2 YBX1 YBX3 YES1 YOD1 YTHDC1 YTHDC2 YTHDF1 YTHDF2 YWHAE YWHAQ YWHAZ YY1 ZBED1 ZBED5 ZBTB11 ZC3H11A ZC3H14 ZC3H18 ZC3H7A ZC3HAV1 ZC3HAV1L ZC3HC1 ZCCHC12 ZCCHC3 ZFR ZFTA ZGPAT ZKSCAN8 ZNF212 ZNF24 ZNF280C ZNF281 ZNF326 ZNF384 ZNF385A ZNF445 ZNF48 ZNF500 ZNF512 ZNF574 ZNF598 ZNF638 ZNF668 ZNF689 ZNHIT2 ZNHIT6 ZW10 ZWILCH

Column: 41556_2024_1522_MOESM6_ESM.xlsx-Supplementary_Table_3-Unnamed_3
Genes (1613): A2ML1 AAAS AARS1 AARSD1 AASDHPPT ABCA10 ABCD1 ABCD3 ABCE1 ABCF2 ABT1 ACADM ACAT1 ACLY ACOT8 ACP1 ACSL3 ACSL4 ACTBL2 ACTL6A ACTR1A ACTR2 ACTR8 ADAR ADGRF5 ADH4 ADH5 ADNP ADRM1 ADSS2 AFG2A AFG2B AGK AGL AGO2 AGO4 AGPAT1 AHCTF1 AHCY AHSA1 AIFM1 AIMP1 AIMP2 AK2 AKAP8L ALB ALDH18A1 ALDH1B1 ALDH5A1 ALDOA ALDOC ALG1 ALG3 ALKBH2 ALOX12B ALPL ALYREF AMBRA1 AMMECR1 AMOT ANAPC5 ANAPC7 ANGEL2 ANKFY1 ANXA11 ANXA5 ANXA6 AP2S1 AP3M1 APIP APOA1 APOE APOOL APRT AQR ARAF ARCN1 ARF4 ARG1 ARHGAP8 ARHGDIA ARHGEF39 ARIH1 ARL3 ARMC6 ARMCX3 ASNS ASPH ASPRV1 ASS1 ATAD3A ATAD3B ATIC ATP1A1 ATP1B3 ATP2A2 ATP5F1A ATP5F1B ATP5F1C ATP5MF ATP5MG ATP5MK ATP5PB ATP5PO ATP6V1A ATXN10 AUP1 AURKA AURKB AZGP1 BAG2 BAG6 BAZ1B BCLAF1 BCS1L BIRC2 BLMH BMS1 BOLA2 BOP1 BPIFA1 BRIX1 BSG BUB3 BYSL C11orf98 C15orf61 C1QBP C1orf35 C3 CA2 CACNG1 CACYBP CAD CALML5 CALR CAND1 CANX CAP1 CAPNS1 CAPZA1 CASP14 CASP2 CAT CBL CBR1 CBS CBX4 CBX6 CBX8 CCAR1 CCAR2 CCDC137 CCDC141 CCDC169 CCDC18 CCDC22 CCDC47 CCDC59 CCDC8 CCDC85C CCP110 CCSER2 CCT2 CCT3 CCT4 CCT5 CCT6A CCT7 CCT8 CD2BP2 CDC20 CDC23 CDC27 CDC37 CDC42EP1 CDC5L CDC6 CDC7 CDC73 CDH4 CDIPT CDK1 CDK17 CDK4 CDK5RAP1 CDKN2A CDSN CEBPZ CENPB CENPM CENPV CEP164 CEP350 CEP78 CFAP410 CFAP43 CFL1 CHAMP1 CHCHD3 CHD3 CHD4 CHDH CHLSN CHMP2A CHORDC1 CHST14 CHTF18 CHTOP CHUK CIRBP CISD1 CISD2 CISD3 CKAP2 CKAP4 CKB CLIC1 CLN6 CLPP CLPX CLTC CLUH CMAS CMC1 CNIH4 CNOT10 COA1 COA3 COL1A2 COMMD2 COMMD3 COMMD5 COPA COPB1 COPB2 COPS3 COQ8A CORO1C COX15 COX4I1 COX6C COXFA4 CPA4 CPNE1 CPOX CPSF3 CPSF4 CPSF6 CPSF7 CRADD CRBN CRKL CS CSDE1 CSE1L CSNK1A1 CSNK1D CSNK1E CSNK2A2 CSNK2B CSRP2 CST6 CSTA CSTB CSTF1 CSTF3 CTCF CTDP1 CTNND1 CTPS1 CTSA CTSD CTU1 CUTA CYB5R3 CYC1 CYP51A1 DAP3 DARS1 DARS2 DAXX DAZAP1 DBN1 DCAKD DCD DCPH1 DCTN1 DCTN4 DCTPP1 DDB1 DDOST DDX1 DDX17 DDX18 DDX20 DDX21 DDX24 DDX27 DDX28 DDX39A DDX39B DDX41 DDX46 DDX47 DDX49 DDX5 DDX51 DDX52 DDX54 DDX55 DDX6 DECR2 DERL1 DFFA DHCR24 DHCR7 DHFR DHRS7B DHX15 DHX30 DHX33 DHX40 DHX9 DIABLO DIMT1 DIPK2A DIS3 DIS3L2 DKC1 DLAT DLD DLST DMAC2 DMAP1 DMKN DNAAF5 DNAJA1 DNAJA2 DNAJA3 DNAJB1 DNAJB12 DNAJB14 DNAJC10 DNAJC11 DNAJC19 DNAJC7 DNAJC9 DNM2 DNTTIP2 DPM1 DRG1 DSC1 DSC3 DSG1 DSP DSTN DTL DUS1L DUSP11 DUSP9 DUT DYNC1LI1 EARS2 EBNA1BP2 ECH1 ECI1 ECM1 EEF1B2 EEF1D EEF1E1 EEF1G EEF2 EFHD1 EFTUD2 EGFL7 EIF2AK2 EIF2B4 EIF2D EIF2S1 EIF2S2 EIF3A EIF3B EIF3D EIF3E EIF3F EIF3G EIF3I EIF3K EIF3L EIF4A1 EIF4A3 EIF4B EIF4E2 EIF4G1 EIF4G2 EIF5A EIF5B EIF6 ELAC2 ELAVL1 ELOB ELOC ELOVL5 ELOVL6 ELP1 ELP3 EMC1 EMD EMILIN3 ENAH ENO1 EPB41 EPB41L2 EPHX1 EPM2A EPPK1 EPRS1 ERAL1 ERC1 ERGIC1 ERH ERLIN2 ERO1A ETFA EWSR1 EXD2 EXOC5 EXOC6B EXOSC10 EXOSC2 EXOSC4 EXOSC5 EYA3 F5 FABP5 FAF2 FAM120B FAM162A FAR1 FARSA FASN FASTKD2 FAU FBL FBN2 FBXO17 FBXO22 FBXO3 FBXO44 FBXO7 FEN1 FGA FGB FGD6 FGG FHL1 FKBP4 FKBP8 FLG FLG2 FLNA FLOT1 FLOT2 FLT1 FLYWCH1 FOXRED1 FOXRED2 FTSJ3 FUOM FUS FYTTD1 G3BP1 G6PD GADD45GIP1 GAK GANAB GAPDH GAPDHS GART GATAD2A GATAD2B GCC2 GCDH GDI1 GDI2 GEMIN4 GFM2 GGCT GGH GLA GLB1 GLO1 GLT8D1 GLYR1 GM2A GMPPA GMPS GNAS GNB1L GNL2 GNL3 GNL3L GOT2 GPATCH4 GPBP1 GPD2 GPI GPX4 GRAMD1A GRAMD1C GRB2 GRHPR GRN GRPEL1 GRSF1 GRWD1 GSDMA GSK3B GSR GSTCD GSTO1 GSTP1 GSTZ1 GTF2I GTF3C2 GTF3C3 GTF3C4 GTF3C5 GTPBP4 GTSE1 H1-10 H4C1 HACD3 HACL2 HADHA HADHB HAL HARS1 HARS2 HASPIN HAX1 HBA1 HCFC1 HDAC1 HDAC2 HDC HDGF HDHD5 HDLBP HEATR1 HECA HELLS HEXA HEXB HGH1 HIBCH HIC2 HIGD1A HIGD2A HK2 HM13 HMGB1 HMGB2 HMGCS1 HNRNPA0 HNRNPA2B1 HNRNPA3 HNRNPD HNRNPDL HNRNPF HNRNPH1 HNRNPH2 HNRNPK HNRNPL HNRNPM HNRNPR HNRNPU HNRNPUL1 HNRNPUL2 HOOK1 HOOK3 HOXD13 HPF1 HPRT1 HPS6 HRG HRNR HSD17B10 HSD17B11 HSD17B12 HSD17B4 HSDL2 HSF2BP HSP90AA1 HSP90AB1 HSP90B1 HSPA2 HSPA4 HSPA5 HSPA6 HSPA8 HSPA9 HSPB1 HSPD1 HSPE1 HSPH1 HTRA2 HYOU1 IARS1 IDE IDH2 IDH3A IDH3B IGF2BP1 IGF2BP2 IGF2BP3 IKBKB IKBKG ILF2 ILF3 ILK IMMT IMP4 IMPDH2 INA INPPL1 INTS3 INTS7 INTS8 IPO4 IPO5 IPO7 IQCB1 IQGAP3 IQSEC1 IRAK1 IRS4 ISOC1 ISOC2 ISYNA1 ITGA2B ITGB3 JUP KARS1 KAT7 KATNAL2 KCTD12 KDM1A KHDRBS1 KHSRP KIF11 KIF18B KIF20A KIF21B KIF22 KITLG KLHDC10 KLHL17 KLHL22 KLK10 KLK5 KLK7 KPNA2 KPNB1 KSR1 KTI12 KTN1 LAMP2 LARP4 LARP7 LARS1 LAS1L LBR LDHA LDHB LDLR LETMD1 LGALS7 LGMN LIG3 LIMA1 LMAN1 LMNA LMNB1 LMNB2 LOXHD1 LRCH2 LRP1 LRP8 LRPAP1 LRPPRC LRRC40 LRRC41 LRRC59 LRRC9 LSM11 LSM12 LSM14A LTA4H LTF LTV1 LUC7L2 LUC7L3 LYAR LYPLAL1 LYZ LZTFL1 MACROD1 MAD2L1 MAEA MAGEB2 MAGED1 MAGED2 MAP7D1 MAP7D2 MAP7D3 MAPK14 MAPK3 MAPRE1 MAPRE2 MARCKS MARCKSL1 MATR3 MBOAT7 MCAT MCCC1 MCM2 MCM3 MCM4 MCM5 MCM6 MCM7 MDC1 MDH1 MDH2 MEIOSIN MEMO1 METAP1 METTL13 METTL17 METTL9 MGAT2 MGST3 MICAL3 MIF MIMS2 MKI67 MKRN2 MLF1 MLF2 MMEL1 MMS19 MOCS1 MOGS MOV10 MPC2 MPG MPV17L2 MRPL10 MRPL12 MRPL13 MRPL14 MRPL15 MRPL17 MRPL18 MRPL23 MRPL28 MRPL30 MRPL32 MRPL37 MRPL38 MRPL39 MRPL4 MRPL44 MRPL57 MRPS12 MRPS14 MRPS16 MRPS17 MRPS18B MRPS22 MRPS25 MRPS26 MRPS27 MRPS34 MRTO4 MS4A10 MSH2 MSH6 MT-ATP6 MTA1 MTA2 MTG2 MTHFD1 MTR MTREX MYBBP1A MYH10 MYH14 MYH9 MYL6 MYO1B MYO1C MYO1D MYO5C NAA50 NACA NAP1L1 NASP NAT10 NCBP2AS2 NCCRP1 NCDN NCLN NCOA3 NDC1 NDUFA13 NDUFA5 NDUFA6 NDUFA8 NDUFA9 NDUFAF3 NDUFAF4 NDUFB10 NDUFB4 NDUFB6 NDUFS1 NDUFS2 NDUFS3 NDUFS5 NDUFV1 NEFL NEFM NEK1 NEK4 NEK9 NHLRC2 NIFK NIP7 NIPSNAP1 NKRF NME1 NME2 NNT NOB1 NOC2L NOC3L NOC4L NOL10 NOL11 NOL6 NOL9 NONO NOP16 NOP2 NOP53 NOP56 NOP58 NOP9 NOSIP NOTCH1 NOTCH2 NOX5 NPAS4 NPEPPS NPLOC4 NPM1 NSA2 NSFL1C NSMCE3 NSUN2 NSUN5 NT5C3B NT5DC2 NTPCR NUCLEOLIN NUDC NUDT16L1 NUDT21 NUMA1 NUP107 NUP133 NUP153 NUP155 NUP160 NUP188 NUP205 NUP43 NUP62 NUP85 NUP88 NUP93 NUP98 NVL NXF1 OAT OBSL1 OGFR OLA1 OXA1L P4HB PA2G4 PABPC1 PABPC4 PAF1 PAFAH1B3 PAICS PAK1IP1 PAM16 PARK7 PARP1 PARS2 PC PCBP1 PCBP2 PCGF1 PCID2 PCK1 PCMT1 PCMTD1 PCMTD2 PCNA PDCD11 PDHA1 PDHB PDIA3 PDIA4 PDIA6 PDLIM7 PDXDC1 PDZRN4 PEBP1 PELO PELP1 PES1 PEX11B PFAS PFDN2 PFKM PFN1 PFN2 PGAM5 PGD PGK1 PGRMC1 PGS1 PHB1 PHB2 PHF5A PHGDH PHKA1 PHKA2 PHKB PHKG2 PIAS4 PIEZO2 PIGR PIKFYVE PIN1 PIP PIP5K1A PIR PISD PITPNB PKM PKN2 PKP1 PKP2 PLEC PLEKHA5 PLG PLK1 PLPPR4 PLRG1 PLS3 PML PMPCA PMVK PNO1 PNP POF1B POGZ POLA2 POLD1 POLDIP2 POLDIP3 POLE2 POLR1B POLR1C POLR1E POLR2B POLR2C POLR2E POLR2H POLRMT POP1 POP7 POR POTEI PPA1 PPAN PPIA PPIB PPIH PPIL1 PPM1G PPP1CB PPP1R3D PPP2R1A PRDX1 PRDX2 PRDX3 PRDX4 PRDX6 PREX1 PRIM1 PRIM2 PRKACG PRKAG1 PRKAR2A PRKCSH PRKDC PRKRA PRMT5 PROSER2 PRPF19 PRPF6 PRPF8 PRR14 PRRC1 PRSS3 PSAT1 PSIP1 PSMA1 PSMA2 PSMA3 PSMA4 PSMA5 PSMA6 PSMB1 PSMB2 PSMB3 PSMB4 PSMB5 PSMC1 PSMC2 PSMC3 PSMC4 PSMC5 PSMD1 PSMD11 PSMD12 PSMD14 PSMD2 PSMD3 PSMD6 PSMD7 PSMD8 PSME3 PSMG1 PSPC1 PTBP1 PTCD3 PTDSS1 PTGES2 PTGES3 PTOV1 PTPMT1 PTPN12 PUF60 PUM3 PUSL1 PWP1 PXMP2 PYCR1 PYGL QPCTL RAB14 RAB1B RAB34 RAB35 RAB5C RAB7A RACK1 RAD18 RAD21 RAD50 RAD51C RADX RAE1 RAF1 RALA RALY RAN RANBP2 RANGAP1 RARS1 RAVER1 RBBP4 RBBP7 RBFA RBM14 RBM15 RBM25 RBM28 RBM39 RBM4 RBX1 RCC1 RCC2 RCL1 RCN1 RCN2 REPIN1 RER1 RFC1 RFC3 RFC5 RHBDF2 RIF1 RIOK2 RNASE7 RNASEH2A RNF2 RNF20 RNF40 RNGTT RNH1 RNPS1 RO60 RPA1 RPA3 RPAP1 RPIA RPL10 RPL10A RPL11 RPL12 RPL13 RPL13A RPL14 RPL15 RPL17 RPL18 RPL18A RPL19 RPL21 RPL23 RPL23A RPL24 RPL26 RPL26L1 RPL27 RPL27A RPL28 RPL29 RPL3 RPL30 RPL31 RPL32 RPL34 RPL35 RPL35A RPL36 RPL37A RPL4 RPL5 RPL6 RPL7 RPL7A RPL7L1 RPL8 RPL9 RPLP1 RPLP2 RPN1 RPN2 RPP30 RPRD1A RPS11 RPS12 RPS13 RPS14 RPS15 RPS15A RPS16 RPS18 RPS19 RPS19BP1 RPS2 RPS20 RPS23 RPS24 RPS25 RPS27 RPS27L RPS28 RPS3 RPS3A RPS5 RPS6 RPS7 RPS8 RPS9 RPSA RPUSD3 RRM1 RRM2 RRP12 RRP15 RRP1B RRS1 RSL1D1 RSL24D1 RTCB RTKN RUVBL1 RUVBL2 RXRB S100A14 S100A7 S100A8 S100A9 SAC3D1 SACK1B SACM1L SAFB SAMHD1 SARS2 SART3 SATB2 SAXO6 SBSN SCD SCNM1 SCO2 SDE2 SDHA SDHB SEC22B SEC61B SEH1L SEMG2 SENP1 SENP2 SENP3 SERBP1 SERPINA12 SERPINB12 SERPINB3 SERPINB4 SERPINH1 SETX SF1 SF3A1 SF3A2 SF3A3 SF3B1 SF3B3 SF3B6 SFPQ SFXN1 SFXN2 SFXN4 SGPL1 SH3GLB1 SHB SHCBP1 SHMT1 SHMT2 SHROOM3 SIGMAR1 SKP1 SLC16A1 SLC1A5 SLC25A1 SLC25A10 SLC25A11 SLC25A12 SLC25A13 SLC25A17 SLC25A19 SLC25A22 SLC25A25 SLC25A3 SLC25A4 SLC25A40 SLC25A5 SLC25A6 SLC27A4 SLC3A2 SLC7A5 SLIRP SLTM SLX9 SMARCA4 SMARCA5 SMARCD2 SMC1A SMC2 SMC3 SMC4 SMC6 SMG8 SMPD4 SMU1 SND1 SNRNP200 SNRNP40 SNRPD1 SNRPD2 SNRPD3 SNRPE SNW1 SNX17 SNX2 SNX3 SOD2 SP1 SP3 SPAG9 SPART SPATA7 SPATS2 SPATS2L SPP2 SPRTN SPTLC1 SQSTM1 SRBD1 SRGAP3 SRM SRP14 SRP68 SRP9 SRPK1 SRPRB SRSF1 SRSF2 SRSF6 SRSF7 SRSF9 SSB SSBP1 SSR1 SSR3 SSR4 SSRP1 STAG2 STAT1 STAT3 STATH STAU1 STEEP1 STIP1 STK31 STK38 STOML2 STRAP STT3A STUB1 STX17 SUB1 SUCLG1 SUGCT SUGP2 SUMO1 SUPT16H SUPT5H SURF6 SUZ12 SYNCRIP SYT9 TAB1 TAF15 TAF6 TAGLN2 TALDO1 TAMM41 TAOK3 TARDBP TARS1 TASOR TASOR2 TBCE TBL2 TBL3 TCF25 TCP1 TDP2 TECR TEDC1 TEX10 TF TFB2M TFG TFIP11 TFRC TGM1 TGM2 TGM3 TGM5 THAP11 THEM6 THNSL1 THOC2 THOC3 THOC5 THOC6 THRAP3 TIGAR TIMM17B TIMM21 TIMM29 TIMM44 TIMM50 TIMMDC1 TK1 TKT TMA16 TMC6 TMCO1 TMED10 TMEM109 TMEM126A TMEM161A TMEM177 TMEM201 TMEM205 TMEM263 TMEM33 TMEM43 TMEM70 TMPO TMX1 TNFAIP2 TNPO1 TOLLIP TOMM20 TOMM22 TOMM70 TOP2A TOP2B TOP3B TP53 TP73 TPI1 TPM3 TPP1 TPR TPT1 TRA2A TRAF1 TRAF2 TRAF3 TRAM1 TRAP1 TRIM25 TRIM28 TRIM33 TRIM38 TRIM65 TRIP13 TRMT10C TRMT1L TRUB1 TSEN34 TSLIG3A TSN TSPYL1 TSR1 TTC39A TTLL12 TTN TTR TUBA1A TUBAL3 TUBB TUBB3 TUBB4A TUBB4B TUBB6 TUBGCP2 TUBGCP4 TUFM TXN TXNRD1 TYMS UBA1 UBAC2 UBE3A UBE3C UBQLN1 UBR4 UBXN1 UCK2 UFD1 UFL1 UGT8 UHRF1 UMPS UNG UQCC1 UQCC2 UQCC5 UQCRC1 UQCRC2 UQCRFS1 UQCRQ USP36 USP43 USP7 UTP11 UTP15 UTP25 UTP4 UTP6 VARS1 VAT1 VBP1 VCL VCP VCPIP1 VDAC1 VDAC2 VDAC3 VEZF1 VHL VIM VLDLR VPS13D VPS16 VPS33A VPS35 VRK1 WAPL WDR26 WDR3 WDR33 WDR37 WDR6 WDR64 WDR75 WDR77 WRNIP1 XPNPEP3 XPO1 XRCC3 XRCC5 XRCC6 XRN2 YARS1 YBX1 YBX3 YJU2B YME1L1 YOD1 YTHDC1 YTHDC2 YTHDF2 YWHAB YWHAE YWHAG YWHAH YWHAQ YWHAZ YY1 ZBBX ZBTB11 ZBTB33 ZBTB39 ZBTB9 ZC3H11A ZC3H3 ZC3HAV1 ZC3HAV1L ZFP64 ZFR ZG16B ZMYM6 ZNF121 ZNF142 ZNF143 ZNF146 ZNF148 ZNF214 ZNF24 ZNF281 ZNF324 ZNF326 ZNF346 ZNF420 ZNF444 ZNF48 ZNF512 ZNF512B ZNF550 ZNF574 ZNF579 ZNF629 ZNF668 ZNF672 ZNF687 ZNF711 ZNF768 ZNF771 ZNF775 ZNF778 ZNF865 ZNHIT2 ZNHIT6 ZRANB3

Column: 41556_2024_1522_MOESM6_ESM.xlsx-Supplementary_Table_4-Unnamed_3
Genes (325): AAAS ABCD3 ABCE1 ACP1 ADAR ADNP ADSS2 AHSA1 AIFM1 AIMP1 ALKBH2 ANAPC7 ANGEL2 AQR ARHGAP8 ARHGEF39 ARMC6 ASNS ATAD3A ATP5MF ATP5MK AURKA AURKB BAG2 BCS1L BIRC2 BOP1 BYSL CACYBP CASP2 CBX6 CCAR2 CCT2 CCT7 CDC7 CDIPT CDK1 CDK4 CDK5RAP1 CDKN2A CFAP410 CHORDC1 CHUK CLTC CMAS COA1 COPA COX6C CRADD CSNK1A1 CSNK1D CSNK1E CTCF CTU1 CYP51A1 DAP3 DARS2 DCAKD DCTN1 DCTN4 DDX18 DDX24 DDX51 DHX40 DIMT1 DKC1 DNAJA1 DNAJA2 DNAJA3 DNAJB1 DNAJC10 DPM1 DRG1 DUSP11 DUSP9 EEF1G EEF2 EFTUD2 EIF2AK2 EIF3B EIF3E EIF3F EIF3I EIF4A1 EIF4G2 EIF5A EIF6 EMILIN3 ERAL1 EXOSC10 FAF2 FAM120B FARSA FASTKD2 FBL FKBP8 FLYWCH1 GART GATAD2A GATAD2B GCDH GEMIN4 GNL3 GNL3L GTF2I GTF3C5 GTPBP4 HDAC1 HDAC2 HECA HIGD1A HNRNPA0 HNRNPH1 HNRNPH2 HNRNPM HNRNPU HNRNPUL1 HOOK1 HOOK3 HPF1 HSPB1 HSPD1 HSPH1 HTRA2 IGF2BP1 IGF2BP3 ILF2 ILF3 IMP4 IQSEC1 IRAK1 IRS4 KAT7 KIF22 KPNA2 LARP4 LARS1 LIG3 LMNA LMNB1 LMNB2 MAGED1 MAGED2 MAP7D3 MAPK3 MCM7 MLF2 MRPL39 MSH6 MTA1 MTREX MYBBP1A MYO1B MYO1D NACA NDUFA8 NDUFA9 NDUFB10 NEK1 NKRF NOB1 NOC2L NOC3L NOC4L NOL9 NONO NOP56 NOP58 NSMCE3 NUP133 NUP160 NUP93 PAFAH1B3 PARP1 PCBP2 PCID2 PDLIM7 PDXDC1 PES1 PHB1 PHGDH PIGR PKP2 PLRG1 PNO1 POLDIP2 POLR1B POLR1C POLR2B POLR2C POLR2E POLRMT PRIM1 PRKDC PROSER2 PRPF19 PRPF6 PSMB1 PSMB2 PSMB4 PSMC2 PSMC4 PSMC5 PSMD12 PSMD2 PSMD3 PSMD7 PSMD8 PSMG1 PTOV1 QPCTL RACK1 RAD21 RAD51C RADX RALY RANBP2 RAVER1 RBM14 RBM15 REPIN1 RFC3 RFC5 RHBDF2 RNF40 RPAP1 RPL10 RPL11 RPL13A RPL15 RPL18 RPL23 RPL23A RPL24 RPL27 RPL3 RPL4 RPL7A RPL9 RPLP1 RPS14 RPS16 RPS2 RPS23 RPS27 RPS3 RPS6 RPS7 RPS8 RPUSD3 RSL1D1 SCO2 SEC61B SENP2 SF3B3 SF3B6 SFXN2 SLC25A10 SLC25A11 SLC25A13 SLC25A22 SLC25A3 SLC25A5 SLC25A6 SLX9 SMARCA5 SMARCD2 SMC1A SMC3 SMC4 SND1 SNRPE SNX17 SPART SSRP1 SUGP2 SUPT16H TAMM41 TARDBP TBCE TBL3 TCP1 TECR TEDC1 TEX10 TFB2M THAP11 THOC2 TIMM29 TK1 TMEM201 TOMM20 TOP2A TOP2B TP73 TRAF1 TRAF2 TRAF3 TRIM25 TSEN34 TUBB TUBGCP2 TYMS UHRF1 UMPS UTP15 UTP6 VARS1 VCP VIM VRK1 XRCC5 YBX1 YTHDF2 ZC3HAV1 ZC3HAV1L ZNF281 ZNF326 ZNF629 ZNF668 ZNF687 ZNF768 ZNF775 ZNF865 ZNHIT6

Column: 41556_2024_1522_MOESM17_ESM.xlsx-Extended_Data_Fig_7b-Source_Data_Extended_Data_Fig_7
Genes (6): BIRC2 CRADD HTRA2 TRAF1 TRAF2 TRAF3
